Paper: PMC3677915
Gene lists read by software from the paper's tables and supplementary files (Rummagene). Names were converted to human gene symbols, whatever the organism studied; row order is not kept.

Column: pone.0065403.s008.xlsx-Tabelle1-Supplement_table_1_qRT-Primer_information
Caption: duplicate samples (Taqman Primers including information on sequences and appropriate UPL-Probes are listed in **Table S1**)  qRT-Primer information. (XLSX)  Click here for additional data file
Genes (13): ADAM19 ARC BCL2 CXCL12 GLI1 HHIP HPRT1 IL7R MMP7 MMP9 PTCH1 SOX2 VEGFA
